Paper: PMC8888590
Gene lists read by software from the paper's tables and supplementary files (Rummagene). Names were converted to human gene symbols, whatever the organism studied; row order is not kept.

Column: 41467_2022_28705_MOESM5_ESM.xlsx-Lactate_0_5_FC_Hits-GeneID
Caption: In the absence of drug, viability was impaired by depletion of 6**2**  Supplementary Data 2
Genes (158): AASS ABTB1 ACKR5 ACSF3 ACTR3 AGXT2 AHCYL1 AKAP11 ANKRD50 AOX1 APC ARHGEF11 ASTE1 ATF6 ATOX1 ATP6V1C1 BPIFB3 BRAF C1QTNF8 C6orf89 CA5B CASC3 CASP10 CCDC12 CD19 CDKL1 CHRFAM7A CIAO3 COL16A1 CS CSTF3 CYB5R3 CYP1A1 CYP4Z1 DDT DLAT DNAAF8 DSC2 EEF2KMT EIF2B1 ENPP3 EPO FBXO36 GDAP1L1 GK5 GNB1 GPC6 GPHA2 GPR173 GRAMD1C GRHL3 GYG2 HAND2 HBP1 HDHD3 HGFAC HS2ST1 HS6ST2 IDH3B IFRD2 IL1RAPL1 IL6ST ILRUN IRX3 ITPRID2 KCMF1 KCNE4 KCNH8 KDM1A KLHL1 KRT38 KY LCMT2 LHFPL5 LRRC3 LY6G6F MACO1 MAPK1 MARK3 MAT1A MED7 MICAL2 MIGA1 MIP MN1 MRPS30 MSC MUC2 NAV1 NDFIP1 NOCT NPY2R NR0B2 NR1D1 NUP35 OBI1 OR52E2 ORMDL2 OTOS PABPC5 PDHA1 PDK3 PEMT PFKFB3 PGD PLA2G5 PLD6 POU5F2 PPAT PTTG1IP PYCR3 RBM15 RBM5 RBM7 RFC1 RGS2 RLIG1 RNMT RP1L1 RPH3A RPS4Y1 SAP30 SCNN1A SEH1L SFXN5 SGCE SHC3 SLC38A3 SLC39A2 SLC43A1 SNAP23 ST6GALNAC4 STK17A SUGP2 SYT13 TAF15 TAS2R20 THBS2 TMEM190 TNFRSF10D TOMM34 TP53 TRAM2 TRIB3 TRIML2 TSNAX TXNDC9 TYRP1 UHMK1 USP36 UTY WBP2 XRCC2 ZFTRAF1 ZNF136 ZNF302 ZNF507 ZZZ3

Column: 41467_2022_28705_MOESM5_ESM.xlsx-Lactate_0_5_FC_Hits-ENS_gene_ID
Caption: In the absence of drug, viability was impaired by depletion of 6**2**  Supplementary Data 2
Genes (157): AASS ABTB1 ACKR5 ACSF3 ACTR3 AGXT2 AHCYL1 AKAP11 ANKRD50 AOX1 APC ARHGEF11 ASTE1 ATF6 ATOX1 ATP6V1C1 BPIFB3 BRAF C1QTNF8 C6orf89 CA5B CASC3 CASP10 CCDC12 CD19 CDKL1 CHRFAM7A CIAO3 COL16A1 CS CSTF3 CYB5R3 CYP1A1 CYP4Z1 DDT DLAT DNAAF8 DSC2 EEF2KMT EIF2B1 ENPP3 EPO FBXO36 GDAP1L1 GK5 GNB1 GPC6 GPHA2 GPR173 GRAMD1C GRHL3 GYG2 HAND2 HBP1 HDHD3 HGFAC HS2ST1 HS6ST2 IDH3B IFRD2 IL1RAPL1 IL6ST ILRUN IRX3 ITPRID2 KCMF1 KCNE4 KCNH8 KDM1A KLHL1 KRT38 KY LCMT2 LHFPL5 LRRC3 LY6G6F MACO1 MAPK1 MARK3 MAT1A MED7 MIGA1 MIP MN1 MRPS30 MSC MUC2 NAV1 NDFIP1 NOCT NPY2R NR0B2 NR1D1 NUP35 OBI1 OR52E2 ORMDL2 OTOS PABPC5 PDHA1 PDK3 PEMT PFKFB3 PGD PLA2G5 PLD6 POU5F2 PPAT PTTG1IP PYCR3 QARS1 RBM15 RBM5 RBM7 RFC1 RGS2 RLIG1 RNMT RP1L1 RPH3A RPS4Y1 SAP30 SCNN1A SEH1L SFXN5 SGCE SHC3 SLC38A3 SLC39A2 SLC43A1 SNAP23 ST6GALNAC4 STK17A SUGP2 SYT13 TAS2R20 THBS2 TMEM190 TNFRSF10D TOMM34 TP53 TRAM2 TRIB3 TRIML2 TSNAX TXNDC9 TYRP1 UHMK1 USP36 UTY WBP2 XRCC2 ZFTRAF1 ZNF136 ZNF302 ZNF507 ZZZ3

Column: 41467_2022_28705_MOESM7_ESM.xlsx-Sheet1-Gene; 41467_2022_28705_MOESM7_ESM.xlsx-Sheet2-Gene
Caption: a Schematic summarizing screen workflow (see methods). b WM266.**4**  Supplementary Data 4
Genes (26): AGFG1 AXL EIF3F EIF4A3 GLE1 IGF2BP1 JRK LSM1 MET MITF MVP NUP133 NUP37 POM121 POM121C PPARGC1A SDAD1 SMG6 SMG7 SUPT5H TPR UHMK1 UPF3A YBX1 ZC3H12A ZFP36

Column: 41467_2022_28705_MOESM4_ESM.xlsx-DeltaT48_Viability-GeneID
Caption: from two technical replicate screening plates. c Functional annotation enrichment analysis was performed on 7**1**  Supplementary Data 1
Genes (609): AANAT ABCC10 ACER1 ACER2 ACTRT1 ADGRL2 ADH5 ADRB2 AHSP ALDH1L2 ALDOA ALKBH5 ANKRD1 ANKRD49 ANKZF1 ANLN ANXA9 AP2M1 AP3M2 AP4B1 APCDD1L AQR ARAP1 ARCN1 ARHGAP9 ART5 ATP1B3 ATP6V0E1 AURKA AURKB AVP BACE1 BAG1 BCAP31 BCKDK BHMT2 BICDL1 BIN1 BIRC5 BOP1 BORCS6 BRAF C1orf50 C21orf58 C3orf38 CACNA1A CALM1 CAMSAP2 CAMTA1 CAPN10 CASP8AP2 CBLN2 CCBE1 CCL17 CCNA2 CCNK CCT8 CD59 CD81 CDC20 CDC42EP5 CDCA5 CDCA8 CDHR4 CDK1 CDK18 CDR2 CELF5 CELSR3 CENATAC CEP250 CEP72 CFAP410 CHAC2 CHAF1A CHML CHMP2A CHN2 CHST3 CIB1 CILP2 CIMIP2A CIRSR CIT CKAP5 CLCN7 CLSPN CLSTN1 CNIH1 CNKSR1 COL1A2 COL20A1 COL6A1 COL9A3 COPA COPB1 COPB2 COPZ2 COTL1 CPLANE2 CRACR2A CRNKL1 CRNN CROT CSRP2 CST1 CSTA CSTF2T CTCF CUL3 CXCL16 CXCR4 CYLD CYTH2 DACT2 DCAF1 DCAF4 DCHS1 DCP1A DDB1 DDIT3 DDIT4L DDX42 DEFB132 DGCR6L DHCR24 DHRS1 DIP2B DISP1 DNA2 DNAJC10 DNAJC8 DOCK2 DOK2 DONSON DRAM2 DTNA DUS3L E4F1 EBI3 EBNA1BP2 ECT2 EEF2K EGFL6 EIF2S2 EIF2S3 EIF3A EIF3B EIF3D EIF3E EIF3I EIF3J EIF3M EIF4A3 EIF4E2 EIF4G1 EME1 EMILIN3 ENTREP1 EP300 EPHB3 ERCC5 EXOSC8 EXOSC9 FAM151B FAM78A FANCB FANCE FAS FASTKD2 FAT2 FBL FBXW2 FES FGF23 FHIP1B FIS1 FITM1 FLG FOSL2 FOXA1 FOXS1 FSD1L FXYD1 GBA1 GDF2 GGTLC2 GIGYF2 GJA9 GLB1L2 GMEB1 GP1BA GPR132 GPR152 GRB10 GRIK4 GRIP2 GRK4 GSS GSX1 H3C1 H4C6 HAS1 HES4 HMCN1 HMGN1 HMGN4 HNRNPK HOXD11 HRH2 HS3ST4 HTR1E HTRA1 HTRA3 IARS1 ICAM1 IDS IFI27L2 IGDCC3 IGF2R IGFL3 IK INCENP INTS1 INTS6 INTS7 IPO11 ISCU IST1 IVNS1ABP JPH2 KAT7 KCNA6 KCTD1 KCTD11 KCTD12 KCTD17 KEAP1 KHK KIF11 KIF23 KIF26B KIRREL1 KLF16 KLF6 KLHDC8A KLHL20 KLHL27 KLK3 KPRP KRABD3 KRTAP1-5 KRTAP10-8 LCE3A LEPROTL1 LILRA1 LIMS2 LIN54 LPAR5 LRP2BP LRRC61 LSM5 LTB4R LTBP3 LYRM7 LZTS1 MAB21L1 MAGEC3 MAP3K8 MAP6D1 MAPK1 MARCHF1 MARCHF5 MAU2 MBD2 MBIP MEPCE MGA MICOS10 MICU1 MKS1 MOB3A MOV10L1 MPST MRPL34 MT1H MUSTN1 MX2 MYL7 MYO16 NAGK NAPA NCKIPSD NDC80 NDE1 NDUFS3 NEK1 NEK8 NMUR2 NOL8 NOLC1 NOP2 NRN1 NSA2 NTN1 NTN3 NUF2 NUP43 NUTF2 NVL NXF3 NXPH2 ODC1 OGFR OMP OPN1SW OPTN OR2B11 OR2Z1 OR52B4 PAAF1 PARK7 PAX8 PCBD1 PCF11 PCNT PCOLCE2 PCSK2 PDCD2 PDLIM3 PES1 PEX11G PFKP PHB2 PIK3C2A PLK1 PNMT PODNL1 POGLUT1 POLA2 POLR2A POLR2B POLR2C POLR2F POMP PPP1R3B PPP2R3B PPP2R5E PRC1 PRDM13 PRKAG3 PRKCD PRND PRPF3 PRPF8 PRPH2 PRPSAP1 PRR15 PSCA PSD3 PSIP1 PSMA1 PSMA3 PSMA4 PSMA5 PSMA6 PSMA7 PSMB1 PSMB3 PSMB4 PSMB6 PSMB7 PSMC2 PSMC3 PSMC4 PSMC5 PSMC6 PSMD1 PSMD12 PSMD13 PSMD14 PSMD2 PSMD3 PSMD6 PSMD7 PSMD8 PTCRA PTPN12 PYGO2 RAB1B RAB38 RACGAP1 RAD21 RAD51 RALY RAN RAPGEF6 RAX2 RB1CC1 RBFOX2 RBM12 RBM25 RBM4B RBM8A RBMX2 RFX5 RGR RHBG RIBC2 RNPS1 RPA1 RPL10 RPL10A RPL11 RPL13 RPL14 RPL15 RPL18 RPL19 RPL23 RPL26 RPL27 RPL27A RPL3 RPL30 RPL31 RPL32 RPL34 RPL35 RPL35A RPL36 RPL37 RPL37A RPL38 RPL4 RPL5 RPL7 RPL8 RPLP0 RPLP2 RPRML RPS10 RPS11 RPS12 RPS14 RPS15 RPS16 RPS18 RPS19 RPS21 RPS23 RPS24 RPS27A RPS28 RPS29 RPS3 RPS4X RPS5 RPS6 RPS6KA2 RRAD RRM1 RRM2 RRS1 RTL8A RTN4IP1 RXRG SALL1 SAP130 SARM1 SCNM1 SCT SEC14L1 SEMA3F SEMA4G SERPINE2 SET SETD3 SF3A1 SF3B1 SF3B2 SF3B3 SF3B4 SF3B5 SF3B6 SFI1 SFPQ SGO1 SH2D3C SIGLEC1 SIVA1 SKIC8 SLC26A5 SLC26A9 SLC29A3 SLC30A9 SLC35A1 SLC35B3 SLC39A5 SLC39A9 SLC41A3 SLC66A3 SLC6A2 SLC7A6OS SMARCB1 SMU1 SNRNP200 SNRPB SNRPD2 SNRPD3 SNRPE SNRPF SON SORT1 SOX10 SOX7 SP100 SPAG1 SPANXA1 SPANXD SPATA21 SPATA2L SPATA31G1 SPIRE2 SPMIP4 SRPX SRSF1 SRSF3 STAT2 STK11 STOML1 STUM STX8 SUPT6H SUV39H2 SYK SYNC SYTL2 TACC2 TADA3 TAS1R3 TBC1D25 TBC1D5 TERF2IP TFIP11 TINF2 TLL2 TMEM14B TMEM167A TMEM268 TMEM33 TNFRSF13B TNRC6C TNXB TPX2 TRAF2 TRAF3IP2 TRIM47 TRIP4 TRMO TRRAP TTK TUBA1A TUBA1B TUBA1C TUBA3E TUBB1 TUBB4A TUBG1 TUFT1 TULP2 UBA52 UBB UBC UBE2T UBE4A UBL5 UCK2 UNC80 UPRT USP14 UTP23 VCF2 VGLL2 VPS33A VPS35 VPS37C VPS45 VSTM1 VSTM2L VWA2 VWA5A XAB2 XAGE3 XIRP1 YIF1B ZBTB2 ZBTB47 ZC4H2 ZNF117 ZNF207 ZNF287 ZNF358 ZNF454 ZNF563 ZNF630 ZNF71 ZNF770 ZNF777

Column: 41467_2022_28705_MOESM4_ESM.xlsx-DeltaT48_Viability-ENS_gene_ID
Caption: from two technical replicate screening plates. c Functional annotation enrichment analysis was performed on 7**1**  Supplementary Data 1
Genes (599): AANAT ABCC10 ACER1 ACER2 ACTRT1 ADGRL2 ADH5 ADRB2 AHSP ALDH1L2 ALDOA ALKBH5 ANKRD1 ANKRD49 ANKZF1 ANLN ANXA9 AP2M1 AP3M2 AP4B1 APCDD1L AQR ARAP1 ARCN1 ARHGAP9 ARPIN ART5 ATP1B3 ATP6V0E1 AURKA AURKB AVP BACE1 BAG1 BCAP31 BCKDK BHMT2 BICDL1 BIN1 BIRC5 BORCS6 BRAF C1orf50 C21orf58 C3orf38 CACNA1A CALM1 CAMSAP2 CAMTA1 CAPN10 CASP8AP2 CBLN2 CCBE1 CCL17 CCNA2 CCNK CCT8 CD59 CD81 CDC20 CDC42EP5 CDCA5 CDCA8 CDHR4 CDK1 CDK18 CDR2 CELF5 CELSR3 CENATAC CEP250 CEP72 CFAP410 CHAC2 CHAF1A CHML CHMP2A CHST3 CIB1 CILP2 CIMIP2A CIRSR CIT CKAP5 CLCN7 CLSPN CLSTN1 CNIH1 CNKSR1 COL1A2 COL20A1 COL6A1 COL9A3 COPA COPB1 COPB2 COPZ2 COTL1 CPLANE2 CRACR2A CRNKL1 CRNN CROT CSRP2 CST1 CSTA CSTF2T CTCF CUL3 CXCL16 CXCR4 CYLD CYTH2 DACT2 DCAF1 DCAF4 DCHS1 DDB1 DDIT3 DDIT4L DDX42 DEFB132 DGCR6L DHCR24 DHRS1 DIP2B DISP1 DNA2 DNAJC10 DNAJC8 DOCK2 DOK2 DONSON DRAM2 DTNA DUS3L E4F1 EBI3 EBNA1BP2 ECT2 EEF2K EGFL6 EIF2S2 EIF2S3 EIF3A EIF3B EIF3D EIF3E EIF3I EIF3J EIF3M EIF4A3 EIF4E2 EIF4G1 EME1 EMILIN3 ENTREP1 EP300 EPHB3 ERCC5 EXOSC8 EXOSC9 FAM151B FAM78A FANCB FANCE FAS FASTKD2 FAT2 FBL FBXW2 FES FGF23 FHIP1B FIS1 FITM1 FLG FOSL2 FOXA1 FOXS1 FSD1L FXYD1 GARS1 GBA1 GGTLC2 GIGYF2 GJA9 GLB1L2 GMEB1 GP1BA GPR132 GPR152 GRB10 GRIK4 GRIP2 GRK4 GSS GSX1 HAS1 HES4 HMCN1 HMGN1 HMGN4 HNRNPK HOXD11 HRH2 HS3ST4 HTR1E HTRA1 HTRA3 IARS1 ICAM1 IDS IFI27L2 IGDCC3 IGF2R IGFL3 IK INCENP INTS1 INTS6 INTS7 IPO11 ISCU IST1 IVNS1ABP JPH2 KAT7 KCNA6 KCTD1 KCTD11 KCTD12 KCTD17 KEAP1 KHK KIF11 KIF23 KIF26B KIRREL1 KLF16 KLF6 KLHDC8A KLHL20 KLHL27 KLK3 KPRP KRABD3 KRTAP1-5 KRTAP10-8 LCE3A LEPROTL1 LILRA1 LIMS2 LIN54 LPAR5 LRP2BP LRRC61 LSM5 LTB4R LTBP3 LYRM7 LZTS1 MAB21L1 MAGEC3 MAP3K8 MAP6D1 MAPK1 MARCHF1 MARCHF5 MAU2 MBD2 MBIP MEPCE MGA MICOS10 MICU1 MKS1 MOB3A MOV10L1 MPST MRPL34 MT1H MX2 MYL7 MYO16 NAGK NAPA NCKIPSD NDC80 NDE1 NDUFS3 NEK1 NEK8 NMUR2 NOL8 NOLC1 NOP2 NRN1 NSA2 NTN1 NTN3 NUF2 NUP43 NUTF2 NVL NXF3 NXPH2 ODC1 OGFR OMP OPN1SW OPTN OR2B11 OR2Z1 OR52B4 PAAF1 PARK7 PAX8 PCBD1 PCF11 PCNT PCOLCE2 PCSK2 PDCD2 PDLIM3 PES1 PEX11G PFKP PHB2 PIK3C2A PLK1 PNMT PODNL1 POGLUT1 POLA2 POLR2A POLR2B POLR2C POLR2F POMP PPP1R3B PPP2R3B PPP2R5E PRC1 PRDM13 PRKAG3 PRKCD PRND PRPF3 PRPF8 PRPH2 PRPSAP1 PRR15 PSCA PSD3 PSIP1 PSMA3 PSMA4 PSMA5 PSMA6 PSMA7 PSMB1 PSMB4 PSMB6 PSMB7 PSMC2 PSMC3 PSMC4 PSMC5 PSMC6 PSMD1 PSMD12 PSMD13 PSMD14 PSMD2 PSMD3 PSMD6 PSMD7 PSMD8 PTCRA PTPN12 PYGO2 RAB1B RAB38 RACGAP1 RAD21 RAD51 RALY RAN RAPGEF6 RAX2 RB1CC1 RBFOX2 RBM12 RBM25 RBM4B RBMX2 RFX5 RGR RHBG RIBC2 RNPS1 RPA1 RPL10 RPL10A RPL11 RPL13 RPL14 RPL15 RPL18 RPL19 RPL23 RPL26 RPL27 RPL27A RPL3 RPL30 RPL31 RPL32 RPL34 RPL35 RPL35A RPL36 RPL37 RPL37A RPL38 RPL4 RPL5 RPL7 RPL8 RPLP0 RPLP2 RPRML RPS10 RPS11 RPS12 RPS14 RPS15 RPS16 RPS18 RPS19 RPS21 RPS23 RPS24 RPS27A RPS28 RPS29 RPS3 RPS4X RPS5 RPS6 RPS6KA2 RRAD RRM1 RRM2 RRS1 RTL8A RTN4IP1 RXRG SALL1 SAP130 SARM1 SCT SEC14L1 SEMA3F SEMA4G SERPINE2 SET SETD3 SF3A1 SF3B1 SF3B2 SF3B3 SF3B4 SF3B5 SF3B6 SFI1 SFPQ SGO1 SH2D3C SIGLEC1 SIVA1 SKIC8 SLC26A5 SLC26A9 SLC29A3 SLC30A9 SLC35A1 SLC35B3 SLC39A5 SLC39A9 SLC41A3 SLC66A3 SLC6A2 SLC7A6OS SMARCB1 SMU1 SNRNP200 SNRPB SNRPD2 SNRPD3 SNRPE SNRPF SON SORT1 SOX10 SOX7 SP100 SPAG1 SPANXA1 SPANXD SPATA21 SPATA2L SPATA31G1 SPIRE2 SPMIP4 SRPX SRSF1 SRSF3 STAT2 STK11 STOML1 STUM STX8 SUPT6H SUV39H2 SYK SYNC SYTL2 TACC2 TADA3 TAS1R3 TBC1D25 TBC1D5 TERF2IP TFIP11 TINF2 TLL2 TMEM14B TMEM167A TMEM268 TMEM33 TNFRSF13B TNRC6C TNXB TPX2 TRAF2 TRAF3IP2 TRIM47 TRIP4 TRMO TRRAP TTK TUBA1A TUBA1B TUBA1C TUBA3E TUBB1 TUBB4A TUBG1 TUFT1 TULP2 UBA52 UBB UBC UBE2T UBE4A UBL5 UCK2 UNC80 UPRT USP14 UTP23 VCF2 VGLL2 VPS33A VPS35 VPS37C VPS45 VSTM1 VSTM2L VWA2 VWA5A XAB2 XAGE3 XIRP1 YIF1B ZBTB2 ZBTB47 ZC4H2 ZNF207 ZNF287 ZNF358 ZNF454 ZNF563 ZNF630 ZNF71 ZNF770 ZNF777

Column: 41467_2022_28705_MOESM4_ESM.xlsx-T48_Cell_number-GeneID
Caption: from two technical replicate screening plates. c Functional annotation enrichment analysis was performed on 7**1**  Supplementary Data 1
Genes (675): AANAT ACER1 ACER2 ACSF2 ACTRT1 ACVRL1 ADAMTS14 ADCY8 ADGRL2 ADH5 ADRB2 ALDH1L2 ALDOA ALKBH5 ALMS1 ANKRD1 ANKRD49 ANKZF1 ANLN AP2M1 AP3M2 APCDD1L AQR ARAP1 ARCN1 ARFIP1 ARHGAP9 ARSA ART5 AS3MT ATG13 ATMIN ATP1B3 ATP6V0E1 AURKA AURKB AVL9 AVP BAG1 BAMBI BAZ1A BCAP31 BHMT2 BICDL1 BIN1 BIRC5 BMS1 BOP1 BORCS6 BRAF C1orf50 C21orf58 C3orf38 CALM1 CAMSAP2 CAPRIN1 CARHSP1 CASP8AP2 CASQ1 CBLN2 CCBE1 CCDC122 CCL17 CCL24 CCNA2 CCNK CCT8 CD274 CD59 CD81 CDADC1 CDC20 CDC42EP5 CDCA5 CDCA8 CDHR4 CDK1 CDK18 CDR2 CELF5 CELSR3 CENATAC CENPE CENPK CEP250 CEP72 CFAP410 CHAF1A CHEK1 CHML CHMP2A CHN2 CHST3 CIB1 CILP2 CIMIP2A CIRSR CIT CKAP5 CLCN7 CLSPN CLSTN1 CMIP CNIH1 CNKSR1 COL20A1 COL6A1 COL9A2 COL9A3 COPA COPB1 COPB2 COPZ2 COQ8B COTL1 CRACR2A CRADD CREB3L2 CRNN CSAG1 CSRP2 CSTA CSTF2T CTCF CXCL16 CXCR4 CYLD CYTH2 DACT2 DBI DCAF4 DCHS1 DDB1 DDIT3 DDX42 DEFB132 DGCR6L DHCR24 DHRS1 DIP2B DISP1 DNAJC10 DOCK2 DOK2 DONSON DRAM2 DSCAML1 DTNA DTX2 DUS3L DZIP3 E4F1 EBI3 EBNA1BP2 ECT2 EEF1A1 EEF2K EFHD2 EGFL6 EIF3A EIF3B EIF3D EIF3E EIF3I EIF3J EIF3M EIF4A3 EIF4E2 EIF4G1 ELK1 ELOB EMG1 EMILIN3 EP300 ERCC5 EXD3 EXOSC1 EXOSC9 FAAP20 FAM110C FAM151A FAM151B FAM78A FAM89A FANCB FAS FASTKD2 FAT2 FBN2 FBXO9 FBXW2 FCF1 FES FHIP1B FIS1 FITM1 FLG FNDC11 FNDC5 FOSL2 FOXA1 FSD1L FXYD1 FZD1 GBA1 GDF2 GDF9 GGTLC2 GHSR GIGYF2 GLB1L2 GLCCI1 GLMP GMEB1 GP1BA GPCPD1 GPR152 GPR32 GRB10 GRIK4 GRIP2 GRK4 GRSF1 GSS GSX1 H2AC16 H3C1 HAS1 HCRTR1 HES4 HMCN1 HMGN1 HMGN4 HNRNPD HOXD11 HRG HRH2 HS3ST4 HSDL2 HTR1E HTRA1 HTRA3 HYCC2 IARS1 ICAM1 IDS IFI27L2 IGDCC3 IGF2R IGFL3 IK INCENP INTS1 INTS7 IPO11 ISCU IST1 IVNS1ABP JPH2 KCNA6 KCTD1 KCTD11 KCTD12 KEAP1 KHK KIF11 KIF20A KIF23 KIF26B KIR2DL5A KLF16 KLF6 KLHDC8A KLHL20 KLHL27 KLK3 KPRP KRTAP10-8 LAMC2 LCE3A LCN8 LDB3 LEKR1 LEPROTL1 LILRA1 LIMS2 LIN54 LRP2BP LRRC61 LSM5 LTB4R LTBP3 LUC7L LZTS1 LZTS2 MAB21L1 MAGEC3 MANSC1 MAP3K8 MAP6D1 MAPK1 MAU2 MBIP MCEMP1 MEPCE MGA MICOS10 MKS1 MLF2 MOB3A MOV10 MOV10L1 MPST MRPL34 MT1H MUSTN1 MYL7 MZT2B NACC2 NAGK NCKIPSD NDC80 NDE1 NDUFS3 NEK1 NEK8 NMS NMUR2 NOLC1 NOP2 NPPA NSA2 NTN1 NTN3 NUF2 NUP205 NUP43 NUTF2 NVL NXF3 NXPH2 OBSL1 ODC1 OLIG1 OMP OPN1SW OPTN OR2B11 OR2T34 OR2Z1 OR51B5 OSTM1 PAAF1 PARK7 PARP16 PAX8 PCBD1 PCDH7 PCF11 PCNT PCNX1 PCOLCE2 PCSK2 PDCD2 PDLIM3 PES1 PEX11G PEX26 PFKP PIK3C2A PIM2 PISD PLK1 PLPP2 PNMT POC5 PODNL1 POGLUT1 POLA2 POLR2A POLR2C POLR2F POMP PPP1R3B PPP2R3B PPP2R5E PPP3CC PPP4R4 PRC1 PRDM13 PRKAG3 PRKCD PRKCH PRND PROSER1 PRPF8 PRPH2 PRR15 PSCA PSD3 PSIP1 PSMA1 PSMA3 PSMA5 PSMB1 PSMB3 PSMB6 PSMB7 PSMC3 PSMC4 PSMC5 PSMC6 PSMD1 PSMD12 PSMD14 PSMD2 PSMD3 PSMD6 PSMD7 PSMD8 PTK2 PYGO2 QNG1 RAB1B RAB38 RAB4B RACGAP1 RAD21 RAD51 RAET1G RALBP1 RALGAPA1 RALY RAN RAPGEF6 RAX2 RB1CC1 RBFOX2 RBM12 RBM4B RBM8A RBMX2 RETREG3 RFLNA RFX5 RGR RGS1 RHBG RIBC2 RMP64 RNF10 RNPS1 RPA1 RPAP3 RPL10 RPL10A RPL11 RPL13 RPL14 RPL15 RPL18 RPL19 RPL23 RPL26 RPL26L1 RPL27 RPL27A RPL3 RPL30 RPL31 RPL32 RPL34 RPL35 RPL35A RPL36 RPL37 RPL37A RPL38 RPL4 RPL5 RPL7 RPL8 RPLP0 RPLP2 RPS10 RPS11 RPS12 RPS14 RPS15 RPS16 RPS18 RPS19 RPS21 RPS23 RPS24 RPS27A RPS28 RPS29 RPS3 RPS4X RPS5 RPS6 RPS6KA2 RRAD RRM1 RRM2 RRP9 RTL8A RTN4IP1 RUSC2 RXRG S100A7 SARM1 SCNM1 SCT SEC14L1 SEMA3F SEMA4G SERPINB1 SERPINE2 SET SETD3 SF3A1 SF3B1 SF3B2 SF3B5 SF3B6 SFI1 SFPQ SGO1 SH2D3C SH3PXD2A SH3TC2 SIVA1 SLC16A8 SLC26A5 SLC26A9 SLC35A1 SLC35B3 SLC39A5 SLC39A9 SLC66A3 SLC6A2 SLC7A6OS SMARCB1 SMU1 SMYD1 SNAI3 SNRNP200 SNRPB SNRPD2 SNRPE SNRPF SOAT2 SOCS7 SON SORT1 SOX10 SOX14 SOX9 SP100 SPAG1 SPANXA1 SPANXD SPATA21 SPATA2L SPATA31G1 SPIRE2 SPMIP4 SPRR1B SRPX SRSF1 SRSF3 SSBP3 SSR2 STAMBPL1 STAT2 STK11 STOML1 STON2 STUM STX8 SUPT6H SUV39H2 SYK SYNC SYNGR1 SYT11 SYTL2 TACC2 TADA3 TAPT1 TAS1R3 TBC1D25 TBC1D5 TERF2IP TFIP11 TINF2 TLL2 TMED10 TMED3 TMEM128 TMEM14B TMEM167A TMEM268 TMEM33 TMEM89 TNFRSF13B TNPO3 TNRC6C TNXB TOR3A TP53I3 TPX2 TRAF3IP2 TREML1 TRIP4 TRMO TTK TTR TUBA1A TUBA1B TUBA1C TUBA3E TUBB1 TUBB4A TUFT1 TULP2 UBA52 UBB UBC UBE2F UBE2T UBE4A UBL5 UCK2 UNC80 UPRT USP14 USP49 VCF2 VGLL2 VKORC1 VPREB3 VPS33A VPS35 VPS37C VPS45 VSTM1 VSTM2L VWA2 VWA5A WDR83 XAB2 XAGE3 XIRP1 YIF1B YRDC YWHAE ZBTB2 ZC4H2 ZFY ZNF117 ZNF207 ZNF287 ZNF358 ZNF425 ZNF454 ZNF563 ZNF630 ZNF655 ZNF669 ZNF71 ZNF770 ZNF777

Column: 41467_2022_28705_MOESM4_ESM.xlsx-T48_Cell_number-ENS_gene_ID
Caption: from two technical replicate screening plates. c Functional annotation enrichment analysis was performed on 7**1**  Supplementary Data 1
Genes (663): AANAT ACER1 ACER2 ACSF2 ACTRT1 ACVRL1 ADAMTS14 ADCY8 ADGRL2 ADH5 ADRB2 ALDH1L2 ALDOA ALKBH5 ALMS1 ANKRD1 ANKRD49 ANKZF1 ANLN AP2M1 AP3M2 APCDD1L AQR ARAP1 ARCN1 ARFIP1 ARHGAP9 ARPIN ARSA ART5 AS3MT ATG13 ATMIN ATP1B3 ATP6V0E1 AURKA AURKB AVL9 AVP BAG1 BAMBI BAZ1A BCAP31 BHMT2 BICDL1 BIN1 BIRC5 BMS1 BORCS6 BRAF C1orf50 C21orf58 C3orf38 CALM1 CAMSAP2 CAPRIN1 CARHSP1 CASP8AP2 CASQ1 CBLN2 CCBE1 CCDC122 CCL17 CCL24 CCNA2 CCNK CCT8 CD274 CD59 CD81 CDADC1 CDC20 CDC42EP5 CDCA5 CDCA8 CDHR4 CDK1 CDK18 CDR2 CELF5 CELSR3 CENATAC CENPE CENPK CEP250 CEP72 CFAP410 CHAF1A CHEK1 CHML CHMP2A CHST3 CIB1 CILP2 CIMIP2A CIRSR CIT CKAP5 CLCN7 CLSPN CLSTN1 CMIP CNIH1 CNKSR1 COL20A1 COL6A1 COL9A2 COL9A3 COPA COPB1 COPB2 COPZ2 COQ8B COTL1 CRACR2A CRADD CREB3L2 CRNN CSAG1 CSRP2 CSTA CSTF2T CTCF CXCL16 CXCR4 CYLD CYTH2 DACT2 DBI DCAF4 DCHS1 DDB1 DDIT3 DDX42 DEFB132 DGCR6L DHCR24 DHRS1 DIP2B DISP1 DNAJC10 DOCK2 DOK2 DONSON DRAM2 DSCAML1 DTNA DTX2 DUS3L DZIP3 E4F1 EBI3 EBNA1BP2 ECT2 EEF1A1 EEF2K EFHD2 EGFL6 EIF3A EIF3B EIF3D EIF3E EIF3I EIF3J EIF3M EIF4A3 EIF4E2 EIF4G1 ELK1 ELOB EMG1 EMILIN3 EP300 ERCC5 EXD3 EXOSC1 EXOSC9 FAAP20 FAM110C FAM151A FAM151B FAM78A FAM89A FANCB FAS FASTKD2 FAT2 FBN2 FBXO9 FBXW2 FCF1 FES FHIP1B FIS1 FITM1 FLG FNDC11 FNDC5 FOSL2 FOXA1 FSD1L FXYD1 FZD1 GARS1 GBA1 GDF9 GGTLC2 GHSR GIGYF2 GLB1L2 GLCCI1 GLMP GMEB1 GP1BA GPCPD1 GPR152 GPR32 GRB10 GRIK4 GRIP2 GRK4 GRSF1 GSS GSX1 HAS1 HCRTR1 HES4 HMCN1 HMGN1 HMGN4 HNRNPD HOXD11 HRG HRH2 HS3ST4 HSDL2 HTR1E HTRA1 HTRA3 HYCC2 IARS1 ICAM1 IDS IFI27L2 IGDCC3 IGF2R IGFL3 IK INCENP INTS1 INTS7 IPO11 ISCU IST1 IVNS1ABP JPH2 KCNA6 KCTD1 KCTD11 KCTD12 KEAP1 KHK KIF11 KIF20A KIF23 KIF26B KLF16 KLF6 KLHDC8A KLHL20 KLHL27 KLK3 KPRP KRTAP10-8 LAMC2 LBHD1 LCE3A LCN8 LDB3 LEPROTL1 LILRA1 LIMS2 LIN54 LRP2BP LRRC61 LSM5 LTB4R LTBP3 LUC7L LZTS1 LZTS2 MAB21L1 MAGEC3 MANSC1 MAP3K8 MAP6D1 MAPK1 MARCHF5 MAU2 MBIP MCEMP1 MEPCE MGA MICOS10 MKS1 MLF2 MOB3A MOV10 MOV10L1 MPST MRPL34 MT1H MYL7 MZT2B NACC2 NAGK NCKIPSD NDC80 NDE1 NDUFS3 NEK1 NEK8 NMS NMUR2 NOLC1 NOP2 NPPA NSA2 NTN1 NTN3 NUF2 NUP205 NUP43 NUTF2 NVL NXF3 NXPH2 OBSL1 ODC1 OLIG1 OMP OPN1SW OPTN OR2B11 OR2T34 OR2Z1 OSTM1 PAAF1 PARK7 PARP16 PAX8 PCBD1 PCDH7 PCF11 PCNT PCNX1 PCOLCE2 PCSK2 PDCD2 PDLIM3 PES1 PEX11G PEX26 PFKP PIK3C2A PIM2 PISD PLK1 PLPP2 PNMT POC5 PODNL1 POGLUT1 POLA2 POLR2A POLR2C POLR2F POMP PPP1R3B PPP2R3B PPP2R5E PPP3CC PPP4R4 PRC1 PRDM13 PRKAG3 PRKCD PRKCH PRND PROSER1 PRPF8 PRPH2 PRR15 PSCA PSD3 PSIP1 PSMA3 PSMA5 PSMB1 PSMB6 PSMB7 PSMC3 PSMC4 PSMC5 PSMC6 PSMD1 PSMD12 PSMD14 PSMD2 PSMD3 PSMD6 PSMD7 PSMD8 PTK2 PYGO2 QNG1 RAB1B RAB38 RAB4B RACGAP1 RAD21 RAD51 RAET1G RALBP1 RALGAPA1 RALY RAN RAPGEF6 RAX2 RB1CC1 RBFOX2 RBM12 RBM4B RBMX2 RETREG3 RFX5 RGR RGS1 RHBG RIBC2 RMP64 RNF10 RNPS1 RPA1 RPAP3 RPL10 RPL10A RPL11 RPL13 RPL14 RPL15 RPL18 RPL19 RPL23 RPL26 RPL26L1 RPL27 RPL27A RPL3 RPL30 RPL31 RPL32 RPL34 RPL35 RPL35A RPL36 RPL37 RPL37A RPL38 RPL4 RPL5 RPL7 RPL8 RPLP0 RPLP2 RPS10 RPS11 RPS12 RPS14 RPS15 RPS16 RPS18 RPS19 RPS21 RPS23 RPS24 RPS27A RPS28 RPS29 RPS3 RPS4X RPS5 RPS6 RPS6KA2 RRAD RRM1 RRM2 RRP9 RTL8A RTN4IP1 RUSC2 RXRG S100A7 SARM1 SCT SEC14L1 SEMA3F SEMA4G SEPTIN6 SERPINB1 SERPINE2 SET SETD3 SF3A1 SF3B1 SF3B2 SF3B5 SF3B6 SFI1 SFPQ SGO1 SH2D3C SH3PXD2A SH3TC2 SIVA1 SLC16A8 SLC26A5 SLC26A9 SLC35A1 SLC35B3 SLC39A5 SLC39A9 SLC66A3 SLC6A2 SLC7A6OS SMARCB1 SMU1 SMYD1 SNAI3 SNRNP200 SNRPB SNRPD2 SNRPE SNRPF SOAT2 SON SORT1 SOX10 SOX14 SOX9 SP100 SPAG1 SPANXA1 SPANXD SPATA21 SPATA2L SPATA31G1 SPIRE2 SPMIP4 SPRR1B SRPX SRSF1 SRSF3 SSBP3 SSR2 STAMBPL1 STAT2 STK11 STOML1 STON2 STUM STX8 SUPT6H SUV39H2 SYK SYNC SYNGR1 SYT11 SYTL2 TACC2 TADA3 TAPT1 TAS1R3 TBC1D25 TBC1D5 TERF2IP TFIP11 TINF2 TLL2 TMED10 TMED3 TMEM128 TMEM14B TMEM167A TMEM268 TMEM33 TMEM89 TNFRSF13B TNPO3 TNRC6C TNXB TOR3A TP53I3 TPX2 TRAF3IP2 TREML1 TRIP4 TRMO TTK TTR TUBA1A TUBA1B TUBA1C TUBA3E TUBB1 TUBB4A TUFT1 TULP2 UBA52 UBB UBC UBE2T UBE4A UBL5 UCK2 UNC80 UPRT USP14 USP49 VCF2 VGLL2 VKORC1 VPREB3 VPS33A VPS35 VPS37C VPS45 VSTM1 VSTM2L VWA2 VWA5A WDR83 XAB2 XAGE3 XIRP1 YIF1B YRDC YWHAE ZBTB2 ZC4H2 ZFY ZNF207 ZNF287 ZNF358 ZNF425 ZNF454 ZNF563 ZNF630 ZNF655 ZNF669 ZNF71 ZNF770 ZNF777

Column: 41467_2022_28705_MOESM6_ESM.xlsx-Hit_list-GeneID
Caption: versus Vem treatment conditions (see supplementary information). This analysis identified 717 genes (Supplementary Data **3**)  Supplementary Data 3
Genes (704): A1BG AARS1 ABCA6 ABHD15 ABHD16B ABHD17B ACOX1 ACOXL ACP2 ACRV1 ACTBL2 ACTL7A ADAM18 ADD1 ADGRG6 ADIRF ADORA2B ADTRP AFM AGAP4 AGFG1 AIF1L AK4 AK9 AKAP12 AKAP14 AKR1C1 ALDH1A3 ALG2 ALG5 ALPL AMY1A AMY2A ANAPC1 ANGPTL5 ANKRD13B ANKRD13C ANKRD26 ANKRD46 APBB2 APLN APOO APTX AQP12A AREG ARHGAP24 ARHGAP6 ARIH1 ARL14 ARL16 ARMCX5 ARPC2 ARPC4 AS3MT ASGR2 ATF6 ATF7IP2 ATIC ATL3 ATP2C1 ATP5PD ATXN2L ATXN7 AXL AZU1 BAD BASP1 BCAR1 BCAR3 BCCIP BCLAF1 BCORL1 BKGD BLK BRD9 BRIP1 BSCL2 BTBD1 BTBD10 BTK C10orf120 C11orf24 C17orf75 C19orf47 C4orf33 C5orf15 C5orf22 C6orf163 C9 CACNB1 CANX CARD11 CARD14 CCAR1 CCDC121 CCDC159 CCDC60 CCDC71L CCL16 CCL18 CCL2 CCR1 CCZ1 CD164 CD1A CD207 CD2AP CD302 CD48 CD9 CDHR2 CDK14 CELA1 CELA2A CENPQ CEP120 CEP192 CERS4 CFHR1 CGAS CHCHD10 CHD8 CHI3L1 CHURC1 CIB2 CIRSR CLASRP CLCN7 CLDND1 CLEC14A CLEC7A CLPSL1 CMA1 CMTM8 CNTLN COL23A1 COL4A5 COLEC10 CORT CPA1 CPLANE1 CPNE1 CPNE4 CREBRF CRHR1 CRIP2 CRLF1 CRTAM CRTC3 CRYGA CSKMT CSNK2A2 CT47A1 CT47A2 CT47A6 CT47A8 CTHRC1 CTNND2 CTR9 CUL2 CXCL10 CYP4A11 CYSTM1 DDX3Y DENND6A DES DHH DHPS DLL3 DMRTC1B DNAJC25 DOCK1 DOCK11 DOK2 DPYSL2 DRC3 DYM EBF2 EDC4 EFR3A EIF3F EIF4A3 ELAVL4 ELMO2 EMC3 EMC7 EMP3 EPC2 EPHA10 EPPIN EPSTI1 ESS2 ETFDH ETNK2 EVI5 FAAH FABP7 FAM107A FAM110C FAM111B FAM156A FAM204A FAM217B FAM3C FAM9B FANCM FAR1 FATE1 FBXO3 FCGBP FEZF2 FGB FGD2 FHL1 FKBP1B FOLH1 FOXO4 FPGS FRG1 FRMPD2 FSAF1 FSIP1 FZD7 G2E3 GABRB1 GAD2 GALNT2 GARIN1A GARIN4 GDPD4 GFRA4 GIPC1 GJA3 GKAP1 GLE1 GLRA1 GLYR1 GOLGA2 GOLGA6L9 GOLM2 GOSR1 GOT1L1 GPATCH1 GPATCH2L GPR101 GPR157 GPR158 GPR19 GPR32 GPR63 GRAMD1C GRIK3 GSDMB GSR GTF2A1 GUCA1C H2AC14 H2AC17 H2AC8 H2BC14 H4C3 HDDC2 HEBP1 HECTD2 HEPH HHLA2 HIVEP2 HLF HNRNPF HOATZ HOXC9 HPSE2 HSF1 HSPB6 HSPB8 HSPBAP1 HTR5A HTR7 IFIT1 IFT46 IGF2BP1 IGFALS IGFBP2 IL17RD IMMT IMP4 ING3 ING5 INPP4B INPP5A IPO9 IQCB1 ITIH2 ITIH3 ITPR2 JRK KALRN KANK3 KATNB1 KCNA4 KCNH8 KCNK18 KCNK6 KCNV2 KCTD13 KCTD18 KCTD8 KDM3A KHDC4 KIF1B KIF5A KIR3DL2 KIRREL3 KL KLC2 KLHDC1 KLHDC2 KLK14 KLK7 KNTC1 KPNA2 KPTN KRTAP10-10 KRTAP15-1 KRTAP2-4 KTI12 L2HGDH L3MBTL3 LALBA LCE4A LEAP2 LEMD2 LGALS9C LGI1 LGR4 LGR6 LGSN LRCH2 LRCH3 LRFN5 LRG1 LRMDA LRRC2 LRRC34 LRRC39 LRRC8D LRRN3 LRRN4 LRRTM2 LSM1 LSM7 LTF LUZP4 LYRM2 LYSMD4 LYZL1 MACROH2A1 MAGEA9B MAGEB4 MANF MAP1A MAP2K3 MAP2K7 MAP3K7 MAPK10 MAPK13 MAPK6 MC2R MCC MCEMP1 MCOLN3 MED12 METAP2 MFAP3 MFSD2A MGST3 MIDN MLANA MLEC MLXIPL MMP3 MNS1 MOB3B MROH8 MRPL57 MRPL9 MRS2 MSMP MTG1 MTHFS MTO1 MVP MYL11 N4BP1 NAPB NCAPD2 NDST3 NDUFAF1 NEIL3 NEUROD2 NEUROD4 NFASC NFU1 NIPA2 NMUR2 NODAL NOL8 NOX4 NPFF NPHS1 NPIPB7 NPY1R NRP1 NSD1 NSG2 NSUN2 NTAN1 NTAQ1 NUP133 NUP37 ODR4 OPRK1 OSBP2 OSBPL9 P2RY12 P2RY13 P3H2 PACSIN1 PAEP PAK5 PALM2AKAP2 PAPSS2 PARP16 PARVA PCDH12 PCDH19 PCDH9 PCDHB14 PCNP PDCD6IP PDE5A PDE8A PDIK1L PDK3 PDZD2 PENK PGBD1 PHACTR3 PHC1 PHEX PHKG1 PIEZO2 PIGZ PITPNC1 PITX1 PLAGL1 PLEC PLEKHM3 PLP2 PLPPR4 PLXNA2 PM20D2 PMVK PNO1 POLE3 POLR1E POLR3A POM121L12 PPHLN1 PPIA PPIL3 PPP1R1A PPP1R3B PPP3CC PPY PRG3 PRM3 PROX2 PRPF40B PRR30 PRSS16 PRXL2C PRY PRY2 PTH PUS10 PYDC2 PYGL RAB11FIP1 RAB34 RAB41 RAB9B RAF1 RAMP1 RASGRP2 RBM10 RCOR1 RCOR3 REC114 REL RELA RFC3 RGMB RHAG RHNO1 RHO RMDN1 RNF130 RORC RPL29 RPL36AL RPP40 RPS6KB2 RPUSD2 RRP1 RRP8 RTTN RUFY4 S100A7A SCAMP2 SCHIP1 SCLT1 SCN11A SDAD1 SDCCAG8 SDHAF4 SEC24C SEC61A1 SEL1L3 SELENBP1 SEMA6B SEPTIN14 SERINC5 SERPINB13 SERPINB7 SFT2D1 SFXN3 SGTA SHC1 SHMT1 SIRT6 SIX3 SKIC3 SLAMF8 SLC12A5 SLC14A1 SLC22A14 SLC25A21 SLC25A35 SLC38A10 SLC38A5 SLC38A6 SLC39A8 SLC66A1 SLC6A13 SLC75A1 SLITRK3 SMG6 SMG7 SNAPIN SNTG1 SOCS4 SPARC SPATA31E1 SPCS1 SPDEF SPDYE1 SPP2 SPRR2E SRRM2 SS18 ST7L STAB2 STAC3 STARD5 STAT5B STEAP2 STK38 STON2 STRBP STX1B SUPT16H SUPT5H SUZ12 SV2A SVIL SYCN SYNPO2L SZT2 TANGO2 TAS2R31 TAX1BP1 TBC1D5 TBCB TBL1Y TCEAL8 TCF3 TCIM TCN2 TECTA TEX13A TEX15 TGM6 THAP2 THRSP THSD1 THUMPD3 TIGD1 TIMM8B TIMP4 TIPE2 TM4SF20 TM9SF2 TMED9 TMEM128 TMEM144 TMEM184A TMEM184C TMEM217 TMPPE TNFRSF10D TNPO3 TNXB TPM2 TPR TPRA1 TPTE2 TRAPPC1 TRAPPC2 TRAPPC8 TRAPPC9 TRDN TRIM16 TRMO TRMT61B TRPT1 TSGA13 TSPAN4 TTYH2 TXNL1 TYK2 U2SURP UBAP1 UBE2J2 UBIAD1 UHMK1 UHRF1 UMPS UPF3A UQCRB USP2 USP37 UST VASP VCF2 VCX3B VIP VMP1 VPS33B VPS45 VSTM2L WASHC2C WDR88 WFDC13 WNK1 WNT10B WNT8A XCL2 XIAP YBEY YBX1 YIPF6 YTHDC2 YTHDF2 ZBTB26 ZBTB38 ZBTB9 ZC3H12A ZCWPW1 ZDHHC14 ZDHHC15 ZDHHC8 ZFHX2 ZFP36 ZFP42 ZHX1 ZKSCAN4 ZMYM5 ZNF177 ZNF345 ZNF397 ZNF511 ZNF519 ZNF561 ZNF585B ZNF605 ZNF630 ZNF639 ZNF675 ZNF677 ZNF69 ZNF829 ZNF91 ZW10
